Paper: PMC3717159
Source: Rummagene, which extracts columns of genes from supplementary tables. Genes are given as human symbols even where the study used another organism, and not in the table's order.

Column: 10637_2012_Article_9912.nxml--Kinase
Caption: These in vitro studies demonstrated that, in addition to being a MET inhibitor, LY**2**  In vitro inhibitory activity of LY2801653 against MET and other kinasesMETMST1RAXLROS1MKNK1/2PDGFRAFLT3MERTKTYRO3TEKDDR1DDR2CSF1RFLT1FLT4TIE1KDRRET
Genes (17): FLT4, ROS1, TYRO3, FLT1, TIE1, RET, FLT3, MET, PDGFRA, AXL, CSF1R, DDR2, TEK, MERTK, MST1R, DDR1, KDR
